Paper: PMC9589484
Gene lists read by software from the paper's tables and supplementary files (Rummagene). Names were converted to human gene symbols, whatever the organism studied; row order is not kept.

Column: fcell-10-1022723.nxml--NETs_affecting_nuclear_size_upon_overexpression
Caption: 20% in at least 1 cell line, and 14 that did not (Figure 4A, **Table 1**)  Nuclear envelope transmembrane proteins (NETs) tested for effects on nuclear size regulationTMEM53OTULINLSTING1SCARA5SLC39A14TM7SF2APH1BNCLNPLGRKTMARCHF5NEMP1POPDC2ERG28KLHL31
Genes (20): LPCAT2 WFS1 LBR TMEM70 TMEM214 SUN2 TAPBPL MYORG TMEM14C SQSTM1 TMCO4 TMEM120A DHRS7 MOSPD3 EMD SLC38A10 TMEM201 PLPP7 TMEM41A STT3A

Column: fcell-10-1022723.nxml--NETs_NOT_affecting_nuclear_size_upon_overexpression
Genes (14): SCARA5 TMEM53 ERG28 KLHL31 APH1B MARCHF5 TM7SF2 NCLN STING1 PLGRKT SLC39A14 NEMP1 OTULINL POPDC2
